Paper: PMC7870011
Gene lists read by software from the paper's tables and supplementary files (Rummagene). Names were converted to human gene symbols, whatever the organism studied; row order is not kept.

Column: pone.0246443.s023.xlsx-9_Fusions-Unnamed_5
Caption: identified and gene expression in both dogs can be seen in Table 1, S5, S7–**S9**  Manually reviewed somatic expressed gene fusions in the tumor samples sequenced are listed.(XLSX)  Click here for additional data file
Genes (6): COL1A2, EIF4E3, GRK3, ITGB6, MGAT5, PICALM

Column: pone.0246443.s023.xlsx-9_Fusions-Unnamed_8
Genes (6): CAMK2D, DLG2, HPS4, LRP1B, MITF, VIM

Column: pone.0246443.s019.xlsx-5_SNVs-Unnamed_11
Caption: and 11 of the SNVs were unique to the primary and metastatic lesion respectively, **S5 Table**  Manually reviewed somatic exonic small scale variants in the tumor samples sequenced are listed (synonymous SNVs are not shown).(XLSX)  Click here for additional data file
Genes (52): ABCB9, ABCG4, ADGRV1, ADPRHL1, AKAP4, ARHGAP12, ARHGEF18, ATP8B4, BEST2, BRPF1, CNTN3, CORO6, CSRNP3, DNAH14, DNAJB6, ENO1, FAM161A, FSIP2, GZMK, HHIPL1, IRGQ, KRT6A, LGR6, LRP4, MCOLN3, MYO1A, MYO5A, NAP1L3, NOTCH2, OR2T35, OR5B2, OTOG, PANK1, PHLDB2, PICALM, PLCB1, ROBO1, SCN9A, SLCO2B1, SMARCA5, SNX9, SYNE2, TECRL, TMEM181, TMEM212, TNN, TP53, TTC5, UNC79, UNC80, WNK1, ZNF521

Column: pone.0246443.s019.xlsx-5_SNVs-Unnamed_21
Genes (51): ABCB9, ABCG4, ADGRV1, AKAP4, ARHGAP12, ATP8B4, BEST2, BRPF1, CNTN3, CORO6, CSRNP3, CYP46A1, DNAH14, ENO1, FAM161A, FSIP2, GZMK, HNRNPA3, IRGQ, KRT75, LGR6, LRP4, MCOLN3, MYO1A, MYO5A, NAP1L3, NOTCH2, OR2T35, OR5B2, OTOG, PANK1, PHLDB2, PICALM, PLCB1, PUDP, ROBO1, SCN9A, SLCO2B1, SMARCA5, SNX9, SYNE2, TECRL, TMEM181, TMEM212, TNN, TP53, TTC5, UNC79, UNC80, WNK1, ZNF521

Column: pone.0246443.s022.xlsx-8_SVs-Unnamed_6
Caption: Somatic structural variants identified with Manta in the tumor samples sequenced are listed.(XLSX)  Click here for additional data file
Genes (108): AADAT, ADGRB3, AKAP6, ARHGAP31, ATP6V0D1, BOLL, CABIN1, CACNA1A, CAMK2D, CAPN11, CCDC60, CDKN2B, CERS6, CHKA, CIT, CPNE9, CPXM2, CRIP3, CTNND2, DCAF1, DCC, DEPDC5, DIAPH2, DMD, DNAH10, DOCK3, EGFLAM, EIF4E3, ELAVL2, ELOVL6, ERP29, ETNK2, F13A1, FAM241A, FBXW8, FMR1NB, GFRAL, GMDS, GRAMD1B, GRK3, GRM7, HDAC8, HIPK2, JADE1, KCNH7, KDM5A, KHDRBS2, KIAA1549, KIF6, KSR2, LDLR, LDOC1, LRP2, MAGI2, MCUB, MECOM, MEI4, MLLT3, MMADHC, MRPL14, MTMR3, MYRIP, NF2, NFAT5, NOVA1, NOX4, OTUD7B, PAH, PAPSS2, PARP8, PDE11A, PIK3IP1, PISD, PNPLA6, PPP3CC, PRIMA1, PRKG1, RFTN2, RGS6, RIMS1, RPL10L, RWDD1, SATB2, SCN9A, SELPLG, SENP7, SIKE1, SLCO5A1, SNTG1, SRGAP3, STK11IP, STK39, STXBP5L, SYCP1, SYT14, TAOK3, TBC1D16, TBX20, TCF7L2, TENT4A, TGFB2, THEM5, TMEM26, TNN, TRPV6, UGT8, WAPL, XIRP2

Column: pone.0246443.s022.xlsx-8_SVs-Unnamed_9
Caption: Somatic structural variants identified with Manta in the tumor samples sequenced are listed.(XLSX)  Click here for additional data file
Genes (81): ADCY1, ADGRB3, ALPK2, ANGPTL6, ANKRD13A, ASCC2, ATP6V0D1, ATXN2, BICDL1, CABIN1, CACNA1A, CCAR1, CD163, CELF3, CHKA, CIT, COBLL1, COL19A1, CPNE9, CUX2, DCAF1, DEPDC5, DLG2, DOCK3, EGFLAM, EI24, ERP29, GABRA3, GALK2, GATB, GCDH, GXYLT2, HORMAD1, HPS4, ITGA9, ITPR1, JPH1, KDM5A, KHDRBS2, KMT5B, LIMK2, LRP2, MANF, MRPL14, MYRIP, NBAS, NF2, NFAT5, NOSTRIN, NOTCH2, NOX4, OSBP, OSBP2, PAPSS2, PDCD6IP, PDE11A, PIK3IP1, PRKG1, PXDNL, RBM19, RBMS3, RIMBP2, RIMS1, RPRD2, RYR3, SLC44A2, SMARCC1, SNTG1, SRGAP3, SRRM4, SUCLG2, SUPT3H, SV2A, SYT14, TAOK3, TBX20, TBXAS1, TENT4A, YEATS2, YIPF2, ZFHX3
